Gene lists read by software from the paper's tables and supplementary files (Rummagene). Names were converted to human gene symbols, whatever the organism studied; row order is not kept.

Genes (21): CD274 CDK4 CTLA4 CTNNB1 ERBB2 ESR1 ESR2 EZH2 FGFR3 FOXA1 FOXM1 GATA3 HRAS LEF1 MKI67 PDCD1 PIK3CA RACGAP1 RBPJ TCF7L1 TCF7L2
Column: cancers-11-01840.nxml--Correlated_Gene
Caption: were found to be significantly correlated with ANLN and TLE2 based on TCGA data (**Table 4**)  Correlation of ANLN and TLE2 with key molecules in signaling pathways and therapeutic targets (correlation coefficient values above 0.4 and below −0.4 are bold)Correlation CoefficientCell proliferationRACGAP1MKI67FOXM1Notch signalingRBPJWnt signalingTCF7L1TCF7L2LEF1CTNNB1Hormone receptor signalingESR1ESR2FOXA1GATA3Therapeutic targetsERBB2FGFR3PIK3CACDK4HRASPDCD1PD-L1CTLA4EZH2

Paper: PMC6966660
